Paper: PMC4514849
Gene lists read by software from the paper's tables and supplementary files (Rummagene). Names were converted to human gene symbols, whatever the organism studied; row order is not kept.

Column: pone.0133773.s001.xlsx-Seppro_IgY14_Normal-Symbol
Caption: Peptide lists for all analysis methods.(XLSX)  Click here for additional data file
Genes (350): A1BG ABI3BP ACAN ACP2 ACP3 ACTB ACVR1B ADGRF5 AGRN AHSG ALB ALDH8A1 AMBP AMY1A AMY2A AMY2B ANGPTL2 ANPEP APOD APOH APP AQP1 AQP2 ARSA ASAH1 ATRN AXL AZGP1 B2M BCAM BGN BKGD BMPR2 BROX BST1 BTD BTLA BTN2A2 C1RL C4A C5orf15 C7 CA1 CA2 CADM1 CADM2 CADM4 CALM1 CALR CCN5 CD14 CD177 CD248 CD27 CD276 CD300A CD300LG CD320 CD33 CD44 CD55 CD58 CD59 CD63 CD7 CD84 CD9 CDH1 CDH11 CDH13 CDH2 CDHR2 CEACAM8 CEL CFB CFI CHL1 CHMP5 CILP CILP2 CLEC14A CLU CNTFR CNTN1 COL15A1 COL18A1 COL1A1 COL5A3 COL6A1 COMP CP CPM CPN2 CPQ CREB3L3 CSF1 CSPG4 CST3 CST6 CTBS CTSA CTSB CTSC CTSH CTSL CTSZ CUBN DAG1 DEFB1 DLK1 DNASE1 DNER DPP4 DPT DSC2 EFEMP1 EFEMP2 EFNA1 EFNB1 EGF ENDOD1 EPHB2 EPHB4 ESAM F2 FBLN2 FBLN5 FBN1 FCER2 FCGR3A FCGR3B FGA FGFR1 FGFR2 FN1 FOLR1 FSTL1 FXYD2 FZD2 GAA GAPDH GASK1B GC GDF15 GGH GINM1 GLA GLB1 GNAS GNG12 GNS GOLM1 GP6 GPC1 GPC3 GPRC5A GPRC5B GPRC5C GPX3 GRN GSN GUCA2A HAVCR2 HBA1 HBB HBG1 HEG1 HEXA HEXB HGFAC HMCN1 HMCN2 HPX HRNR HSPA8 HSPG2 ICAM1 ICAM2 ICOSLG IFNAR2 IGFBP2 IGFBP3 IGFBP7 IGL IL18BP IL2RA IL6ST IST1 ITIH4 ITM2B KCNS3 KIRREL1 KLK1 KLK3 KNG1 KREMEN1 KRT1 KRT10 KRT14 KRT16 KRT2 KRT5 KRT6A KRT6B KRT9 LAIR1 LAMC1 LAMP1 LAMP2 LEAP2 LGALS3BP LGALS9 LILRA5 LMAN2 LPA LRG1 LRP1 LRP2 LSAMP LTBP2 LUM LYNX1 LYPD3 LYVE1 LYZ MADCAM1 MAN2B2 MASP2 MATN4 MCAM MEGF9 MELTF MGAM MMRN1 MSMB MSN MUC1 MUC6 MUCL1 MXRA8 NAGLU NCAM1 NECTIN2 NECTIN4 NEGR1 NEO1 NGFR NID1 NPC2 NTM OPCML ORM1 ORM2 OSCAR PCLO PDCD1LG2 PDCD6IP PDGFRA PDGFRB PEBP1 PGA3 PGLYRP1 PGLYRP2 PI16 PIGR PIK3IP1 PIP PLAU PLBD2 PLG PLXDC2 PODXL PPIAL4A PRCP PRG2 PRKCSH PRNP PROCR PROM1 PROM2 PROZ PRSS8 PSAP PSCA PTGDS PTPRJ PVR QPCT QSOX1 RAC2 RBP4 REG1A RELT RNASE1 RNASE2 RNASET2 ROBO4 ROR1 SCUBE1 SCUBE2 SDC1 SDC4 SDCBP SECTM1 SELL SERPINA1 SERPINA3 SERPINA5 SERPINA6 SERPINA7 SERPING1 SERPINI1 SH3BGRL3 SHISA5 SIAE SIRPB1 SLC12A1 SLC44A4 SLURP1 SOD3 SPARCL1 SPINK1 SPINT1 SPINT2 SPP1 SULF2 SUSD2 TF TFF2 TFF3 THBD THBS1 TMEM108 TNFRSF10C TNFRSF14 TNFRSF1A TNFRSF1B TSPAN1 TWSG1 TYRO3 UBC UMOD VASN VMO1 VSIG4 VTCN1 VTN WFDC2 YIPF3 YWHAQ

Column: pone.0133773.s001.xlsx-ProteoPrep_Normal-Symbol
Caption: Peptide lists for all analysis methods.(XLSX)  Click here for additional data file
Genes (462): A1BG ABI3BP ACAN ACP2 ACP3 ACTB ACVR1B ACY1 ADAMTSL4 ADGRL1 AFM AGRN AGT AHSG ALB ALDH1L1 AMBP AMY1A AMY2A AMY2B ANGPTL2 ANPEP APOA1 APOD APOE APOH APP AQP2 ARSA ASAH1 ASGR2 ATP6AP1 ATRN AXL AZGP1 B2M B3GNT6 BCAM BGN BMPR2 BROX BSG BST1 BTD BTLA BTN2A2 C1RL C1S C3 C4A C4B C5orf15 C6orf120 C7 CA1 CA2 CADM1 CADM4 CALB1 CALCA CALM1 CALR CCN2 CCN5 CD14 CD163 CD177 CD200 CD248 CD27 CD276 CD300A CD300LG CD320 CD33 CD40 CD44 CD55 CD58 CD59 CD5L CD7 CD74 CD84 CD9 CD93 CDH1 CDH11 CDH13 CDH19 CDH2 CDH6 CDHR2 CDHR5 CEACAM8 CEL CFB CFH CFHR1 CFHR2 CFI CHGB CHL1 CHMP5 CILP CILP2 CLEC14A CLEC3B CLEC4G CLEC7A CLN5 CLU CNTFR CNTN1 COL12A1 COL15A1 COL18A1 COL28A1 COL5A3 COL6A1 COL6A3 COLEC12 COMP CP CPE CPM CPN2 CPQ CPVL CRB2 CREB3L3 CRIM1 CSF1 CSPG4 CST3 CST6 CTBS CTSA CTSB CTSC CTSD CTSH CTSL CTSZ CTTN CUBN CUTA CX3CL1 DAG1 DCHS1 DEFB1 DLK1 DLK2 DLST DNASE1 DNER DPP4 DPP7 DPT DSC2 EFEMP1 EFEMP2 EFNA1 EFNA2 EFNB1 EGF EIF6 ENDOD1 EPHA1 EPHA7 EPHB2 EPHB3 EPHB4 EPHB6 ESAM EZR F2 F5 FBLN1 FBLN2 FBLN5 FBLN7 FBN1 FCER2 FCGR3A FCGR3B FCN2 FGA FGFR1 FLNA FLNB FN1 FOLR1 FSTL1 FXYD2 FZD2 GAA GAPDH GAS1 GC GDF15 GGH GGT1 GGT6 GINM1 GLA GLB1 GLG1 GM2A GNS GOLM1 GP2 GP6 GPC1 GPC3 GPC4 GPNMB GPR180 GPRC5B GPRC5C GPX3 GRN GSN GSTA1 GSTM3 GSTP1 GUCA2A HAVCR2 HBA1 HBB HBG1 HEG1 HEXA HEXB HGFAC HMCN1 HMCN2 HP HPX HRG HSPA8 HSPG2 ICAM1 ICAM2 ICOSLG IFNAR2 IGFALS IGFBP3 IGFBP5 IGFBP7 IGFLR1 IGL IGLL5 IGSF8 IL10RB IL18BP IL1RAP IL2RA IL6ST ISLR ITFG1 ITGA7 ITIH4 JCHAIN KIRREL1 KLK1 KLK3 KNG1 KRT1 KRT10 KRT19 KRT2 KRT5 KRT9 LAIR1 LAMB1 LAMC1 LAMP1 LAMP2 LAYN LCAT LCN2 LDHB LDLR LEAP2 LGALS3BP LGALS9 LILRA5 LMAN2 LPA LRG1 LRP1 LRP2 LSAMP LTBP1 LTBP2 LTBP4 LTF LUM LYNX1 LYPD2 LYPD3 LYVE1 MADCAM1 MAN1A1 MASP2 MATN4 MCAM MEGF9 MELTF MGAM MIA3 MMP9 MMRN1 MMRN2 MRC2 MSMB MUC1 MUC20 MUC5B MUCL1 MXRA8 NAGA NAGLU NAPSA NBL1 NCAM1 NCR3LG1 NECTIN1 NECTIN2 NECTIN4 NEGR1 NEO1 NEU1 NGFR NHLRC3 NID1 NPC2 NTM NUCB1 NUTF2 OLFM4 OPCML ORM1 ORM2 OSCAR PCDH1 PCDH12 PCDHGC3 PCOLCE PDCD1LG2 PDGFRA PDGFRB PEBP1 PGA3 PGLS PGLYRP1 PGLYRP2 PI15 PI16 PIGR PIK3IP1 PIP PLBD2 PLD3 PLG PODXL PPIAL4A PRCP PRG2 PRKCSH PRNP PROCR PROM1 PROZ PRR4 PRSS8 PSAP PSCA PTGDS PTGER3 PTPRG PTPRJ PTTG1IP PVR QPCT QSOX1 RARRES2 RBP4 REG1A RELT RETN RNASE1 RNASE2 RNASET2 RNF149 ROBO4 ROR1 RTN4RL2 SCPEP1 SCUBE1 SCUBE2 SDC1 SDC4 SDCBP SECTM1 SELL SERPINA1 SERPINA3 SERPINA5 SERPINA6 SERPINA7 SERPINC1 SERPING1 SERPINI1 SH3BGRL3 SHISA5 SIAE SIRPB1 SLC28A1 SLURP1 SOD3 SPARCL1 SPINK5 SPINT1 SPINT2 SPP1 SPPL2A SULF2 SUSD2 TF TFF2 TFF3 THBD THBS1 THBS4 TIMP1 TMEM108 TMPRSS2 TNC TNFRSF14 TNFRSF1B TNXB TPI1 TSPAN1 TTR TWSG1 TXN TXNDC5 UBC UMOD VASN VCAM1 VMO1 VNN1 VSIG4 VTN WFDC2 XYLT1 YIPF3 YWHAE YWHAZ

Column: pone.0133773.s001.xlsx-SpinTrap_Normal-Symbol
Caption: Peptide lists for all analysis methods.(XLSX)  Click here for additional data file
Genes (351): A1BG ABI3BP ACAN ACP3 ACTB ADAMTSL4 AFM AGRN AHSG ALB ALDH1A1 ALDH8A1 AMBP AMY1A AMY2A ANGPTL2 ANPEP APOD APOH APP AQP2 ARSA ASAH1 ATRN AXL AZGP1 B2M BCAM BGN BMPR2 BROX BSG BST1 BTD BTLA BTN2A2 C1RL C4A C5orf15 C7 CA1 CA2 CADM1 CADM4 CALCA CALM1 CALR CCN2 CCN5 CD14 CD163 CD177 CD248 CD27 CD300A CD300LG CD320 CD33 CD40 CD44 CD55 CD58 CD59 CD5L CD63 CD7 CD74 CD84 CD9 CD93 CDH1 CDH13 CDH2 CDHR2 CEACAM8 CEL CFB CFH CFHR1 CHGB CHL1 CHMP5 CILP CLU CNTFR COL12A1 COL15A1 COL1A1 COL28A1 COL5A3 COL6A1 COL6A3 COLEC12 COMP CP CPM CPN2 CPQ CPVL CREB3L3 CSF1 CSPG4 CSPG5 CST3 CST6 CTBS CTSB CTSC CTSH CTSL CTSZ CUBN CX3CL1 CYBRD1 CYSTM1 DEFB1 DLK1 DLK2 DLST DNASE1 DNER DPP4 DPT DSC2 EFEMP1 EFEMP2 EFNA1 EFNB1 EGF ENDOD1 EPDR1 ESAM EZR F2 F5 FBLN1 FBLN2 FBLN5 FBN1 FCER2 FCGR3A FCN2 FGA FLNA FN1 FOLR1 FSTL1 FXYD2 FZD2 GAA GAPDH GAS1 GASK1B GC GGH GNB1 GNS GOLM1 GP2 GP6 GPNMB GPR180 GPRC5B GPRC5C GPX3 GRN GSN GUCA2A GUSB HAVCR2 HBA1 HBB HEG1 HEXA HEXB HGFAC HMCN1 HPX HSPG2 ICAM1 ICAM2 ICOSLG IFNAR2 IGFBP2 IGFBP3 IGFBP7 IGFLR1 IGL IGLL5 IL10RB IL18BP IL2RA IST1 ITIH4 JCHAIN KIRREL1 KLK1 KLK3 KNG1 KRT1 KRT10 KRT14 KRT16 KRT19 KRT2 KRT5 KRT9 LAIR1 LAMA4 LAMC1 LAMP1 LAMP2 LCN2 LDLR LEAP2 LGALS3BP LILRA5 LMAN2 LPA LRG1 LRP1 LRP2 LTBP1 LTBP2 LTBP4 LTF LUM LYPD2 LYPD3 LYVE1 MADCAM1 MAN2B2 MASP2 MCAM MEGF9 MELTF MGAM MMRN1 MMRN2 MRC2 MSMB MUC1 MUC5B MUCL1 MXRA8 NCAM1 NECTIN2 NECTIN4 NEGR1 NGFR NID1 NPC2 NTM OLFM4 OPCML ORM1 ORM2 PCLO PDCD6IP PDGFRB PEAR1 PECAM1 PGA3 PGLYRP1 PGLYRP2 PI15 PI16 PIGR PIK3IP1 PIP PLAUR PLBD2 PLG PODXL PRG2 PRG4 PRND PRNP PROCR PROM1 PROM2 PROZ PRSS1 PRSS8 PSAP PSCA PTGDS PTGER3 PTPRJ PTPRS PVR QPCT QSOX1 RAMP3 REG1A RNASE1 RNASE2 RNASET2 ROBO4 SCUBE1 SCUBE2 SDC1 SDC4 SECTM1 SELL SERPINA1 SERPINA3 SERPINA5 SERPINA6 SERPINC1 SERPINF2 SERPING1 SEZ6L2 SGSH SHISA5 SIAE SIRPA SIRPG SLC28A1 SLC39A14 SLC44A2 SLURP1 SOD1 SOD3 SPINT2 SPP1 SULF2 TF TFF2 TFF3 THBD THBS1 THBS4 TMEM108 TMPRSS2 TNC TNFRSF10C TNFRSF14 TNFRSF1B TNXB UBC UMOD UPK2 VASN VCAN VSIG4 VTN WFDC2 XYLT1 YIPF3 YWHAQ

Column: pone.0133773.s001.xlsx-ProteoSpin_Normal-Symbol
Caption: Peptide lists for all analysis methods.(XLSX)  Click here for additional data file
Genes (357): A1BG ABI3BP ACP2 ACP3 ACTB ACTBL2 ACVR1B ADGRL1 AFM AGRN AGT AHSG ALB ALDH1A1 ALDH1L1 AMBP AMY1A AMY2A ANGPTL2 ANPEP ANXA11 APCS APOD APOE APOH APP AQP2 ARSA ASAH1 ASGR2 ATRN AXL AZGP1 B2M BCAM BGN BROX BST1 BTD BTN2A2 C1RL C3 C4A C7 CA2 CADM1 CADM4 CALB1 CALCA CALM1 CALU CCN5 CD14 CD177 CD248 CD27 CD300A CD300LG CD320 CD33 CD44 CD55 CD59 CD7 CD74 CD84 CD9 CD93 CDH1 CDH11 CDH13 CDH2 CDH5 CDH6 CDK5RAP2 CEL CENPE CFB CFHR1 CFHR2 CFI CHL1 CLEC3B CLN5 CLU CNTFR CNTN1 COL12A1 COL15A1 COL6A1 COL6A3 COLEC12 COMP CP CPE CPM CPN2 CPQ CPVL CRIM1 CSF1 CSPG4 CST3 CST6 CTBS CTSA CTSB CTSC CTSH CTSL CUBN DAG1 DCHS1 DEFB1 DLK1 DNASE1 DNER DPEP1 DPP4 DPP7 DPT DSC2 EFEMP1 EFEMP2 EFNA1 EFNB1 EGF EIF6 ENDOD1 ENPEP EPHA1 EPHB4 ESAM F2 FBLN1 FBLN2 FBLN5 FBN1 FCER2 FCGR3A FGA FN1 FOLR1 FSTL1 FXYD2 FZD2 GAA GAS1 GASK1B GC GGH GLA GLB1 GM2A GOLM1 GP6 GPC1 GPC3 GPC4 GPRC5B GPRC5C GPX3 GRN GSN GSTM3 GUCA2A GUSB HAVCR2 HBA1 HBB HBG1 HEG1 HEXA HGFAC HMCN1 HMCN2 HP HPX HRG HSP90AB1 HSPA8 HSPG2 ICAM2 ICOSLG IGFALS IGFBP3 IGFBP7 IGFLR1 IGL IGLL5 IGSF8 IL10RB IL2RA ISLR IST1 ITIH4 JCHAIN KLK1 KLK3 KNG1 KRT1 KRT10 KRT14 KRT2 KRT6B KRT9 LAIR2 LAMA5 LAMP2 LCAT LCN2 LDHB LEAP2 LGALS3BP LGALS9 LILRA5 LMAN2 LPA LRG1 LRP1 LRP2 LSAMP LTBP1 LTBP2 LTBP4 LUM LYNX1 LYVE1 LYZ MADCAM1 MAN1A1 MASP2 MATN4 MCAM MELTF MMRN1 MMRN2 MSMB MSN MUC1 MXRA8 MYO9B NAGA NAGLU NAPSA NBL1 NECTIN4 NEGR1 NEU1 NID1 NPC2 NTM NUCB1 NUTF2 OLFM4 OLR1 OPCML ORM1 ORM2 OSCAR PCDH1 PCOLCE PDCD1LG2 PDCD6 PEAR1 PEBP1 PGA4 PGLS PGLYRP1 PGLYRP2 PI16 PIGR PIK3IP1 PIP PLAU PLAUR PLD3 PLG PODXL PPIB PRG2 PRKCSH PRNP PROCR PROZ PRSS1 PRSS3 PRSS8 PSAP PSCA PTGDS PTGER3 PTPRG PTPRJ PVR QPCT QSOX1 RAB14 RBP4 REG1A RETN RNASE1 RNASE2 RNASET2 ROBO4 RTN4RL2 SCUBE1 SCUBE2 SDF4 SECTM1 SELL SERPINA1 SERPINA3 SERPINA4 SERPINA5 SERPINA6 SERPINA7 SERPINC1 SERPING1 SHISA5 SIAE SIRPB1 SLURP1 SOD3 SORL1 SPARCL1 SPINK1 SPINT1 SPINT2 SPP1 SULF2 SUSD2 TF TFF2 TFF3 TGM4 THBS1 TIMP2 TNFRSF10C TNFRSF11A TNFRSF14 TNFRSF1B TNFRSF8 TNXB TTR TWSG1 TXNDC5 UBC UMOD VASN VGF VMO1 VSIG4 VTN YIPF3 YWHAQ ZNF541

Column: pone.0133773.s001.xlsx-Initial_urine_Normal-Symbol
Caption: Peptide lists for all analysis methods.(XLSX)  Click here for additional data file
Genes (428): A1BG ABHD14B ABI3BP ACAN ACP2 ACP3 ACTB ACTC1 ACVR1B ACY1 ADAMTSL4 ADGRF5 ADGRG1 ADGRL1 AFM AGRN AGT AHCY AHSG ALB ALDH1A1 ALDOB AMBP AMY1A AMY2A AMY2B ANG ANGPTL2 ANPEP APOA1 APOD APOE APOH APP AQP1 ARSA ASAH1 ATP6AP1 ATRN AXL AZGP1 B2M B4GALT5 BCAM BGN BHMT BID BMPR2 BROX BTD BTN2A2 C1RL C3 C4A C5orf15 C7 CA1 CA2 CADM1 CADM4 CALR CCN5 CD14 CD163 CD177 CD200 CD248 CD27 CD276 CD300A CD300LG CD320 CD33 CD44 CD55 CD58 CD59 CD63 CD7 CD74 CD84 CD9 CDH1 CDH11 CDH13 CDH2 CDH6 CDHR2 CDK2AP1 CEL CETP CFB CFHR1 CFI CHL1 CHMP5 CILP CILP2 CKB CLEC14A CLEC3B CLN5 CLU CNTFR CNTN1 COL15A1 COL18A1 COL4A2 COL5A3 COL6A1 COL6A3 COMP CP CPE CPM CPN2 CPQ CPVL CREB3L3 CSF1 CSPG4 CST3 CST6 CTBS CTSA CTSB CTSC CTSD CTSH CTSL CTSZ CUBN CXCL12 DAG1 DCD DCHS1 DDAH2 DDR1 DEFB1 DLK1 DLST DNASE1 DNASE2 DNER DPEP1 DPP4 DPP7 DPT DSC2 EEF1A1 EFEMP1 EFEMP2 EFNA1 EFNB1 EGF EIF6 ENDOD1 ENO1 ENPEP EPHA1 EPHB3 EPHB4 EPHB6 ESAM F2 F5 FAM151A FAM221A FAM3C FBLN1 FBLN2 FBLN5 FBN1 FBP1 FCGR3A FCGR3B FCN2 FGA FLNA FN1 FOLR1 FSTL1 FXYD2 FZD2 GAA GAPDH GC GDF15 GGH GGT1 GGT6 GINM1 GLA GLB1 GM2A GNS GOLM1 GP6 GPC3 GPC4 GPRC5B GPRC5C GPX3 GRN GSN GSTM3 GSTP1 HAMP HAVCR2 HBA1 HBB HBG1 HBM HEG1 HEXA HEXB HMCN1 HMCN2 HPX HRNR HSPA2 HSPG2 HYAL1 ICAM2 ICOSLG IDH1 IFNAR2 IGFALS IGFBP2 IGFBP3 IGFBP7 IGFLR1 IGL IGLL5 IGSF8 IL18BP IL2RA IL6ST IMPDH1 ISLR ITFG1 ITIH4 JCHAIN KIRREL1 KLK1 KLK3 KNG1 KRT1 KRT10 KRT15 KRT2 KRT5 KRT9 LAIR1 LAMC1 LAMP2 LCAT LDHB LEAP2 LGALS3BP LGALS9 LILRA5 LMAN2 LPA LRG1 LRP2 LTBP2 LTF LUM LYNX1 LYVE1 MADCAM1 MAN1A1 MASP2 MATN4 MCAM MEGF8 MELTF MGAM MME MMRN1 MMRN2 MSN MUC1 MUCL1 MXRA8 NAGA NAGLU NAPSA NCAM1 NCR3LG1 NEB NECTIN1 NECTIN2 NECTIN4 NEGR1 NEU1 NGFR NID1 NPC2 NTM NUCB1 NUTF2 OLFM4 OLR1 OPCML ORM1 ORM2 OSBPL2 OSCAR PCDH1 PCDH12 PCDHGC3 PDGFRB PEBP1 PGA3 PGK1 PGLS PGLYRP1 PGLYRP2 PI16 PIGR PIK3IP1 PIP PKM PLAU PLBD2 PLD3 PLG PLXDC2 PODXL POTEI PPIAL4A PPIB PPT1 PPT2 PRCP PRDX1 PRG2 PRNP PROCR PROM1 PROZ PRR4 PRSS1 PRSS8 PSAP PSCA PTGDS PTPRG PTPRJ PVR QPCT QSOX1 RARRES2 RBP4 REG1A RELT RNASE1 RNASE2 RNASET2 ROBO4 ROR1 RTN4RL2 SCPEP1 SCUBE2 SDC1 SDC4 SDCBP SDF4 SECTM1 SELL SERPINA1 SERPINA3 SERPINA4 SERPINA5 SERPINA6 SERPINA7 SERPINC1 SERPINF1 SERPINF2 SERPING1 SH3BGRL3 SHISA5 SIAE SIRPA SIRPB1 SLC28A1 SLC3A2 SLC44A2 SLURP1 SNX6 SOD3 SPARCL1 SPINT1 SPINT2 SPP1 SULF2 SUSD2 TF TFF2 TGM4 THBD THBS1 THY1 TIMP1 TMEM108 TMEM198 TMPRSS2 TNFRSF10C TNFRSF14 TNXB TPI1 TPP1 TSPAN1 TTR TWSG1 UBC UMOD VASN VMO1 VTN WFDC2 XPNPEP2 YIPF3 YWHAE YWHAZ ZG16B

Column: pone.0133773.s001.xlsx-Seppro_IgY14_CKD-Symbol
Caption: Peptide lists for all analysis methods.(XLSX)  Click here for additional data file
Genes (134): A1BG A2M AFM AGT AHSG ALB AMBP APOA1 APOA2 APOA4 APOD APOH AZGP1 B2M C3 C4A C6 C7 C8A C8B C8G C9 CD14 CD44 CD55 CD59 CDH13 CFB CFD CFH CFHR1 CFHR2 CFI CLU CNGB1 COL18A1 COL6A1 COL6A3 CP CST3 CST6 DEFB1 DMKN ECM1 EFEMP1 ENDOD1 F12 F2 F9 FBLN2 FGA FGB FGG FN1 GC GM2A GNAS GPX3 GRK2 GSN GUCA2B HABP2 HAVCR2 HGFAC HP HPX HRG HSPG2 IGF2 IGFBP3 IGFBP6 IGFBP7 ITIH1 ITIH2 ITIH4 KLK3 KLKB1 KNG1 KRT1 KRT10 KRT2 KRT5 KRT9 LAIR1 LCN2 LRG1 LTBP1 LTBP2 LUM LYNX1 LYVE1 LYZ MASP2 MPDZ ORM1 ORM2 OSBPL2 PEBP4 PGLYRP1 PGLYRP2 PI16 PIGR PIK3IP1 PLG PLXNC1 PRSS2 PTGDS RBP4 REG1A RNASE1 RNASE2 S100A8 SELENOP SERPINA1 SERPINA3 SERPINA4 SERPINC1 SERPIND1 SERPINF1 SERPINF2 SERPING1 SH3BGRL3 SHISA5 SLURP1 SPP1 TEK TF TFF2 TIMP1 TTR UMOD VTN WFDC2 YIPF3

Column: pone.0133773.s001.xlsx-ProteoPrep_CKD-Symbol
Caption: Peptide lists for all analysis methods.(XLSX)  Click here for additional data file
Genes (168): A1BG AFM AGRN AGT AHSG ALB AMBP APOA1 APOA2 APOA4 APOD APOH ASGR2 AZGP1 B2M BTD C3 C4A C6 C7 C8A C8G C9 CCN5 CD14 CD27 CD44 CD55 CD59 CDH1 CDH13 CEP192 CFB CFD CFH CFHR1 CFHR2 CFI CHGA CLEC3B CLU COL6A3 COLEC12 COMP CP CRISP3 CSF1 CST3 CST6 CTBS CTSZ DAG1 DCD DEFA1 DMKN DPT DSC2 ECM1 EFEMP1 EFNB1 ENDOD1 F13B F2 F9 FAM3C FBLN2 FBLN5 FBN1 FETUB FGA FGB FGG FN1 GC GM2A GPX3 GSN GUCA2A GUCA2B HABP2 HGFAC HP HPX HRG HSPG2 IGF2 IGFBP2 IGFBP3 IGFBP4 IGFBP6 IGLL5 IGSF8 ITIH2 ITIH4 KLK3 KLKB1 KNG1 KRT1 KRT10 LAIR1 LAMP2 LCN2 LEAP2 LMAN2 LRG1 LTBP1 LTBP2 LUM LYNX1 LYVE1 MASP2 NBL1 NPC2 ORM1 ORM2 PEBP4 PGLYRP1 PGLYRP2 PI16 PIGR PIK3IP1 PLG PMP2 PRG4 PRKCSH PRNP PRSS2 PSAP PTGDS QSOX1 RBP4 REG1A REG1B RLBP1 RNASE1 RNASE2 SCGB1A1 SCUBE2 SECTM1 SELL SERPINA1 SERPINA3 SERPINA4 SERPINA6 SERPINA7 SERPINC1 SERPIND1 SERPINF1 SERPINF2 SERPING1 SH3BGRL3 SHISA5 SLURP1 SOD1 SPARCL1 SPINK5 SPP1 TF TFF2 THY1 TMSB4X TTR UBC UMOD VCAM1 VTN WFDC2 YIPF3

Column: pone.0133773.s001.xlsx-SpinTrap_CKD-Symbol
Caption: Peptide lists for all analysis methods.(XLSX)  Click here for additional data file
Genes (182): A1BG ABCA12 AFM AGRN AGT AHSG ALB AMBP APOA1 APOA2 APOA4 APOD APOH AZGP1 B2M C3 C4A C6 C7 C8A C8G C9 CCN2 CCN5 CD14 CD248 CD27 CD300A CD44 CD55 CD59 CD5L CDH1 CDH13 CEP192 CFB CFD CFH CFHR1 CFHR2 CFI CHGA CHGB CIB4 CLU COL18A1 COL6A3 COLEC12 COMP CP CRISP3 CSF1 CST3 CST6 CTSZ DEFA1 DEFB1 DMKN DSC2 ECM1 EFEMP1 EFNB1 ENDOD1 ESAM F12 F13B F2 F9 FAM3C FBLN1 FBLN2 FBLN5 FBN1 FETUB FGA FGB FGG FN1 FOLR1 FZD6 GC GM2A GPX3 GSN GUCA2A GUCA2B HABP2 HGFAC HP HPX HRG HSPG2 IGF2 IGFBP2 IGFBP3 IGFBP4 IGFBP5 IGFBP6 IGFBP7 IGLL5 ITIH4 KLK3 KLKB1 KNG1 KRT1 KRT10 KRT2 LAIR1 LAMP2 LCN2 LEAP2 LMAN2 LRG1 LTBP1 LTBP2 LUM LYNX1 LYVE1 LYZ MASP2 MST1 NBL1 NPC2 ORM1 ORM2 OSBPL2 PEBP4 PGLYRP1 PGLYRP2 PI16 PIGR PIK3IP1 PLG PMP2 PRG2 PRG4 PRNP PRSS2 PSAP PTGDS QSOX1 RBP4 REG1A RNASE1 RNASE2 S100A9 SCGB1A1 SCUBE2 SECTM1 SELENOP SELL SERPINA1 SERPINA3 SERPINA4 SERPINA6 SERPINA7 SERPINC1 SERPIND1 SERPINF1 SERPINF2 SERPING1 SH3BGRL3 SHISA5 SLURP1 SOD1 SPARCL1 SPINK5 SPP1 TBC1D2 TF TFF1 TFF2 THBS1 THY1 TIMP1 TTR UBC UMOD VCAM1 VTN WFDC2 YIPF3

Column: pone.0133773.s001.xlsx-ProteoSpin_CKD-Symbol
Caption: Peptide lists for all analysis methods.(XLSX)  Click here for additional data file
Genes (137): A1BG A2M ACP3 ADCY10 ADIPOQ AFM AGT AHSG ALB AMBP APCS APOA1 APOA2 APOA4 APOC1 APOC3 APOD APOH ART3 AZGP1 B2M C2 C3 C4B C5 C6 C7 C8A C8B C8G C9 CA1 CD14 CFB CFD CFH CFHR1 CFHR2 CFI CLEC3B CLU COTL1 CP CPB2 CST3 CST6 CTSD CTSZ DAG1 DEFB1 DMKN ECM1 EFEMP1 F12 F13B F2 F9 FBLN1 FETUB FGA FGB FGG FN1 GC GM2A GPX3 GSN HABP2 HP HPR HPX HRG HSPG2 IGFBP2 IGFBP3 IGFBP5 IGLL5 ITIH1 ITIH2 ITIH4 JCHAIN KLK3 KLKB1 KNG1 KRT1 KRT10 KRT9 L1CAM LBP LCN2 LMAN2 LRG1 LUM LYNX1 LYVE1 LYZ MASP2 ORM1 ORM2 OSBPL2 PEBP4 PFN1 PGA4 PGLYRP1 PGLYRP2 PI16 PIGR PLG PON1 PROS1 PSAP PTGDS RBP4 REG1A RNASE1 RNASE2 SELENOP SERPINA1 SERPINA3 SERPINA4 SERPINA6 SERPINA7 SERPINC1 SERPIND1 SERPINF1 SERPINF2 SERPING1 SH3BGRL3 SIGLEC16 SPP1 TF TIMP1 TMEM198 TOR3A TTR UMOD VTN

Column: pone.0133773.s001.xlsx-Initial_urine_CKD-Symbol
Caption: Peptide lists for all analysis methods.(XLSX)  Click here for additional data file
Genes (157): A1BG A2M ACP3 AFM AGRN AGT AHSG ALB AMBP AMY1A APCS APOA1 APOA2 APOA4 APOC3 APOD APOH ASGR2 AZGP1 B2M C2 C3 C4B C5 C6 C7 C8A C8B C8G C9 CA1 CCDC13 CD14 CD59 CDH13 CFB CFD CFH CFHR1 CFHR2 CFI CHGA CLEC3B CLU COL18A1 COLEC12 CP CPB2 CST3 CST6 CTSD CTSZ DCD DEFA1 DMKN DPT DSC2 ECM1 EFEMP1 F12 F2 F9 FABP1 FAM3C FBLN1 FBLN2 FGA FGB FGG FN1 GALE GC GM2A GPX3 GSN GUCA2A HABP2 HP HPX HRG HSPG2 IGFBP3 IGFBP6 IGLL5 ITIH1 ITIH2 ITIH4 JCHAIN KLK3 KLKB1 KNG1 KRT1 KRT10 KRT9 LCN2 LMAN2 LRG1 LTBP1 LUM LY6G5B LYNX1 LYVE1 LYZ MASP2 MEP1A MST1 ORM1 ORM2 PEBP4 PGA4 PGLYRP1 PGLYRP2 PI16 PIGR PIK3IP1 PLG PMP2 PRG4 PRNP PRSS1 PRSS2 PSAP PSCA PTGDS RBP4 REG1A RNASE1 RNASE2 SCGB1A1 SCIN SECTM1 SELENOP SERPINA1 SERPINA3 SERPINA4 SERPINA6 SERPINA7 SERPINC1 SERPIND1 SERPINF1 SERPINF2 SERPING1 SH3BGRL3 SPINK5 SPP1 TF TFF2 TMEM198 TSPAN14 TTR UMOD VASN VSIG4 VTN WFDC2 YIPF3 ZNF276
